Gene lists read by software from the paper's tables and supplementary files (Rummagene). Names were converted to human gene symbols, whatever the organism studied; row order is not kept.

Genes (26): ARPC1B, CARD11, CARD14, CARMIL2, CDC42, DOCK8, ERBIN, FOXP3, IL2RA, IL6R, IL6ST, ITCH, JAK1, MALT1, MYD88, NFKB1, NFKB2, PGM3, SPINK5, STAT1, STAT3, STAT5B, TYK2, WAS, WIPF1, ZNF341
Column: main.nxml--Genetic_defect
Caption: phenotypes and the red flags that clinicians should consider in the diagnostic work-up, respectively. **Table 3**  Inborn errors of immunity with atopic phenotypesSTAT3DOCK8ZNF341IL6STIL6RERBB2IPTGFBR1 TGFBR2PGM3SPINK5TYK2RAG1, RAG2, IL2RG, IL7R, LIG4, ADA, DCLRE1C, RMRP, CHD7, ZAP70,22q11del and moreWASWIPF1ARPC1BCDC42FOXP3IL2RASTAT5BSTAT1ITCHCARD11CARD14MALT1UnknownCARMIL2JAK1MYD88IKBKG (NEMO)NFKB1NFKB2STAT5B (GOF) – somatic mutations

Paper: PMC7907539
